Paper: PMC5624780
Source: Rummagene, which extracts columns of genes from supplementary tables. Genes are given as human symbols even where the study used another organism, and not in the table's order.

Column: main.nxml--Gene
Caption: was conducted, as described previously.7 Primers and probes (Roche, Mannheim, Germany) are listed in **Table E1**  Primers and probes used for quantitative RT-PCRIL3IL5IL8IL13GMCSFPTGDR2CYSLT1CYSLT2GPR99IL1RL1IL2RAIL17RAIL17RBP2Y12GAPDH
Genes (15): IL5 IL17RA GAPDH CSF2 CYSLTR1 IL17RB OXGR1 CXCL8 CYSLTR2 IL2RA IL33R IL13 P2RY12 PTGDR2 IL3
